Paper: PMC7945672
Source: Rummagene, which extracts columns of genes from supplementary tables. Genes are given as human symbols even where the study used another organism, and not in the table's order.

Column: 13287_2021_2180_MOESM1_ESM.doc-1-Antibody
Caption: Ethics Committee of Zhongshan Ophthalmic Center, Sun Yet-Sen University, Guangzhou, China (Protocol No. [2008] **1**)  Additional file 1
Genes (10): NES, GFAP, CD19, MAP2, CD34, VIM, CD44, CD14, RHO, PTPRC
